Paper: PMC7406096
Gene lists read by software from the paper's tables and supplementary files (Rummagene). Names were converted to human gene symbols, whatever the organism studied; row order is not kept.

Column: AJA-22-390.nxml--Genes
Caption: **Table 3**  The frequency of known causal genes in the 87 probandsPCHH (n=23)KAL1FGFR1PROKR2CHD7LHBNELFKISS1RGNRHRFGF8PROK2
Genes (7): NDN FLRT3 SEMA3A KISS1 AXL PROK2 HESX1

Column: AJA-22-390.nxml--Genes_1
Caption: **Table 3**  The frequency of known causal genes in the 87 probandsPCHH (n=23)KAL1FGFR1PROKR2CHD7LHBNELFKISS1RGNRHRFGF8PROK2
Genes (7): FGFR1 NSMF WDR11 SOX10 SOX2 TAC3 LEPR

Column: AJA-22-390.nxml--Genes_2
Caption: **Table 3**  The frequency of known causal genes in the 87 probandsPCHH (n=23)KAL1FGFR1PROKR2CHD7LHBNELFKISS1RGNRHRFGF8PROK2
Genes (8): GNRHR FSHB TACR3 HS6ST1 CHD7 FGF8 DUSP6 LEP

Column: AJA-22-390.nxml--Genes_3
Caption: **Table 3**  The frequency of known causal genes in the 87 probandsPCHH (n=23)KAL1FGFR1PROKR2CHD7LHBNELFKISS1RGNRHRFGF8PROK2
Genes (6): PROKR2 SPRY4 FGF17 LHB GNRH1 KISS1R

Column: AJA-22-390.nxml--Gene
Caption: **Table 3**  The frequency of known causal genes in the 87 probandsPCHH (n=23)KAL1FGFR1PROKR2CHD7LHBNELFKISS1RGNRHRFGF8PROK2
Genes (10): GNRHR KISS1R LHB FGFR1 PROKR2 NSMF PROK2 ANOS1 CHD7 FGF8
